Gene lists read by software from the paper's tables and supplementary files (Rummagene). Names were converted to human gene symbols, whatever the organism studied; row order is not kept.

Genes (18): MSTN MSH2 FGF13 THRAP3 CD36 IGF2BP2 MYLK4 SRF ATP2A1 IGF2BP1 ANKRD1 TGFB3 HSP90AA1 FABP3 IGF2BP3 HPRT1 HSP90B1 ATP2A2
Column: Data_Sheet_1.docx-0-Candidate_differentially_expressed; Table_1.xls-Table_1-Table_A1_Primer_sequences_of_candidate_differentially_expressed_genes_for_quantitative_expression

Genes (10): ATP2A2 CD36 FABP3 MYLK4 IGF2BP1 KIT IGF2BP2 MSTN ATP2A1 ANKRD1
Column: Table_1.xls-Table_9-Unnamed_1

Paper: PMC11614779
